Paper: PMC3795883
Source: Rummagene, which extracts columns of genes from supplementary tables. Genes are given as human symbols even where the study used another organism, and not in the table's order.

Column: v1.xml-Table_III-Gene
Genes (13): AGT ADRB2 HFE CBR3 AGTR1 CYBA RAC2 ABCC2 ACE SOD2 NCF4 NQO1 CBR1
